Source: Rummagene, which extracts columns of genes from supplementary tables. Genes are given as human symbols even where the study used another organism, and not in the table's order.

Genes (101): HNF1B, PTF1A, GATA6, GPD2, IER3IP1, GLI2, NR2C1, LMNA, ADCY5, NKX2-2, NEUROG3, KCNQ1, UBE2E2, TLE1, HMGA1, DOCK1, NR0B2, HADH, WFS1, BSCL2, AGPAT2, MNX1, EIF2AK3, TP53INP1, TGIF2, SLC19A2, ISL1, CDKN2B, PROX1, SLC29A3, MCF2L, SLMAP, FOXP3, HDAC4, SOX9, RFX6, PTPN1, SH3BP2, CDKAL1, CAPS2, FGFR1, PIK3R1, INS, SYT5, SLC16A1, TLE4, IRS2, RND3, FOXA2, SLC30A8, PPARG, MTNR1B, GATA4, AKT2, PDX1, APPL1, ABCC8, KLF11, PHB2, TRMT10A, PLAGL1, IRS1, UCP2, CDKN2A, LIPC, PAX4, PAX6, RAP1GAP2, NEUROD1, BCL11A, ERO1A, NR2C2, ENPP1, TCF7L2, INSR, GCK, KCNJ11, SOX17, SLC2A4, HNF1A, IGFBP2, SLC2A2, SPTB, NOTCH2, GLUD1, PTPRJ, HDAC8, PCBD1, SPP1, GCKR, SIRT1, CEL, INSM1, BLK, LDLRAD2, GCGR, GLIS3, RETN, CPA1, GLI1, HNF4A
Column: 5558634.f1.docx-1-Target_Region_Gene

Paper: PMC10977255
